Source: Rummagene, which extracts columns of genes from supplementary tables. Genes are given as human symbols even where the study used another organism, and not in the table's order.

Genes (6): C2, C3, C4A, C5, C6, C7
Column: jcmm0018-2266-sd1.docx-0-ID
Caption: 4°C. The characteristics of healthy myocardium donors and HCM patients are listed in Tables **S1**  Table S1. Characteristics of healthy myocardium donors.Table S2. Characteristics of patients with hypertrophic cardiomyopathy

Paper: PMC4224559
